Source: Rummagene, which extracts columns of genes from supplementary tables. Genes are given as human symbols even where the study used another organism, and not in the table's order.

Genes (9): UGT1A1 UGT1A10 UGT1A3 UGT1A6 UGT1A7 UGT1A8 UGT1A9 UGT2B15 UGT2B7
Column: iphb-55-1045621.nxml--Unnamed_0
Caption: 1. The inhibitory potential of tanshinones towards the various UGT isoforms is shown in **Table 1**  Initial screening of the inhibitory effects of danshen's major components towards UGTs. The values are given as mean plus SD (n = 3)UGT1A1UGT1A3UGT1A6UGT1A7UGT1A8UGT1A9UGT1A10UGT2B7UGT2B15

Paper: PMC6130658
